Paper: PMC6694630 (part 1 of 7)
Source: Rummagene, which extracts columns of genes from supplementary tables. Genes are given as human symbols even where the study used another organism, and not in the table's order.

Column: 13287_2019_1370_MOESM12_ESM.xlsx-P1-Unnamed_0; 13287_2019_1370_MOESM13_ESM.xlsx-FBS_ASCs-Unnamed_4
Caption: of the medium supplementation (FBS or pHPL) used during in vitro expansion (Additional file **12**)  FBS and pHPL-ASC passage specific gene expression profile. A complete list of genes comprising the FBS and pHPL-ASC passage specific gene expression profile. (XLSX 89 kb)
Genes (87): CHST1 EPSTI1 CLEC5A PTGDR NETO2 TEAD2 PLEKHG1 EFCAB13 CH25H CRISPLD2 MAFB CCL4 ARHGAP42 THEMIS2 GGT1 TNC FAM241A IL3RA WSB1 ZNF208 TES WAS TNFSF10 VAT1L HEPH ITGB3 CCL4L2 COL6A3 PLAUR ADAMTS9 SNX10 INHBE SYTL2 ALOX5 AOC3 SPON1 GPR183 PIM1 C3orf80 FIBIN ESM1 MCTP1 CEP95 SMIM3 NAMPT PCOLCE ECM2 TDO2 MDK PTPRE ALPL EIF4EBP1 CCL11 BAZ1A RGS1 CTHRC1 ANGPTL2 IL2RG LAMB1 ADAP2 DNM1 CPNE2 ADAMTS4 SRPX2 OLFML2B GALNT15 SNAI1 GBP4 APOD TIPE1 MMP1 PREX1 HEY2 NPAS2 DCHS1 HCK PALMD MRTFB CYP2S1 HSD11B2 DOCK4 SULF2 ANGPT2 IL1B SIGLEC7 PLAU EPHB2

Column: 13287_2019_1370_MOESM12_ESM.xlsx-P1-Unnamed_1; 13287_2019_1370_MOESM13_ESM.xlsx-pHPL_ASCs-Unnamed_4
Genes (97): FCMR CXCL14 TPRG1 SPRY1 ENTPD1 SMPDL3A MPEG1 FST C1QC CHI3L1 CD86 MYCBP2 PLEK RARRES1 COL15A1 IL10RA S100A9 F13A1 BMP2 CCL13 MT1X RRAGD COL4A2 CYP27A1 NCF4 TNFAIP3 PFKFB3 ARRB2 MRC1 GPNMB RIPOR2 GGT5 JAG1 FOLR2 IL18 THBD ADAMTS1 MT1M IL33R HLA-DPA1 SUSD2 IL33 MGP LYZ FYB1 HLA-DQA2 A2M P2RX7 PREX2 ZNF727 MT1F CYBB PCDHB16 CTSS ADCYAP1R1 SFRP4 CPXM2 UCP2 STAB1 CD28 PRG4 CD209 CD163 NTRK2 PIK3AP1 MMD SRGN PTPRC RGCC GPR65 MS4A7 ICAM1 DEPP1 CCL8 LY86 MT1G PCSK1 IGSF6 LGALS9B HLA-DQA1 DIRAS3 COL4A1 TM4SF19 ACSS3 CD84 PDK4 ABLIM1 METTL24 PRELP ZNF385A CD180 FGF10 GALNT12 EVI2B CD200 RASD1 GPR34

Column: 13287_2019_1370_MOESM12_ESM.xlsx-P1-Unnamed_3; 13287_2019_1370_MOESM13_ESM.xlsx-FBS_ASCs-Unnamed_10
Genes (201): OSBPL8 CAVIN2 TEK TBC1D2 MKX NALCN TNFRSF11B ADGRG6 FSTL3 CLIC3 ADAMTS5 COMP MANSC1 TINAGL1 KCNK6 MID1 MYBL1 NRG1 STMN2 AHNAK2 METTL21C CNKSR3 ANGPTL1 DSP NCKAP5 SBSPON NLRP10 KRTAP1-5 ROR1 ADAMTS1 GALNT16 CDH6 IGFBP5 KCTD16 FLG LDAF1 KLF2 SEMA5A IL1RAPL2 MARCHF4 NPR3 SLC71A1 STEAP3 ABCA2 SYPL2 SCUBE3 CLEC3B RGS7BP FST NALF1 SCARA3 GAS6 MEDAG NIPSNAP3A LIMCH1 C1orf198 GFRA1 ASAP2 ANKRD37 KRT34 GREM1 COBLL1 MYOZ2 ITPK1 ARHGAP29 NR3C2 SAMD12 CRIM1 FAM180A WEE1 CRLF1 ALDH7A1 SMURF2 SSTR1 ITGA3 DOK5 RNF11 SLIT3 COPZ2 PKP2 TPD52L1 NRK ARSK DKK1 GPRC5A C11orf87 DAPK1 PRR15 DAG1 NTRK3 STARD5 SULF1 TTC9 VEPH1 KCNK2 MYL12A ATP8B1 USP53 GREM2 LYPD6B ITGA4 SNX25 UCHL1 ITGB8 GLRB TIAM2 KIAA1549L SLC25A4 OXTR NIPAL3 ANKRD1 LURAP1L FAABTP BAMBI HACD1 NDFIP2 RDH10 NKIRAS1 DOCK5 GSDME RHOJ HTR2A KRT14 RCAN2 GLRX SHISA3 MGARP CYP2U1 ADGRD1 EVA1C HEBP1 COX7A1 KRT18 CRYAB BRINP1 RIPOR2 XG RNF144B MAP6 ATP10D CCND1 ITGBL1 GRAMD2B EZR GABRA5 JADE1 LHX8 B3GALT2 NFASC IGFBP6 OCLN BCHE EHBP1 ANXA3 PRELP CEMIP SEMA3D PHACTR2 WNT2 PDE1A TMEM130 HAPLN1 FRMPD4 ELL2 MYH2 FMN2 SEMA3C DIAPH3 NEK7 STS SLC38A4 EDN1 CDH1 OPCML B4GALT4 PI16 DEPTOR TMC3 TANGO6 PAPSS2 RTKN2 PPIP5K1 SDC4 BMP4 FGF9 SLC4A4 SGMS2 SYT15 CDH13 PDE1C FAM25A PPL HSPB7 TENM2 KRTAP2-3 PGM1 SLC1A1 BST1 HSPB6 MELK GCNT4

Column: 13287_2019_1370_MOESM12_ESM.xlsx-P1-Unnamed_4; 13287_2019_1370_MOESM13_ESM.xlsx-pHPL_ASCs-Unnamed_10
Genes (18): TOX LUC7L CTHRC1 IFNE CDK15 EHD3 PALLD ELOVL4 NT5DC2 TENM3 CHN1 POLR3G MBOAT2 PPP2R3A LCE2C SKP2 SLC6A15 POPDC3

Column: 13287_2019_1370_MOESM12_ESM.xlsx-P1-Unnamed_9; 13287_2019_1370_MOESM14_ESM.xlsx-A_stable_ASC_transcriptome-Unnamed_5
Genes (97): SLC11A1 CCR1 OLFM2 BCL6B NCF2 SPP1 CD93 MAP3K5 LRRC25 PILRA TSPAN15 FMO1 CD37 RAMP2 C1orf162 CXCL16 PLTP HEYL APCDD1 TNFRSF1B TREM2 ST8SIA4 FCER1G LCP2 GUCY1A1 EDNRA KYNU F11R TMEM176B PPBP CD34 GPR4 APOC1 CD14 MYCT1 ABCA1 TM4SF18 MCAM DIPK2B MMP9 CD53 ITGAM LAPTM5 FABP4 ECSCR RNASE6 CXCL8 HLA-DRB1 NAIP LILRB3 SLC16A10 GMFG PECAM1 ELMO1 LCP1 CDH5 HPGDS CADM3 MGAT4A C5AR1 IL18R1 VSIG4 VWF FLT1 SLC37A2 CCDC102B ALOX5AP TYROBP NCKAP1L LYVE1 CPM CXCL5 KDR CLIC6 SCG2 TREM1 APLN FPR3 CXCR4 CSF2RA ENPEP DOCK2 LILRA6 ITGAX SPARCL1 PLVAP TPSB2 AQP9 COL14A1 NOTCH3 CSF1R PDE1B CLEC7A MERTK AIF1 PAG1 SLAMF8

Column: 13287_2019_1370_MOESM12_ESM.xlsx-P1-Unnamed_10; 13287_2019_1370_MOESM14_ESM.xlsx-A_stable_ASC_transcriptome-Unnamed_2; 13287_2019_1370_MOESM14_ESM.xlsx-A_stable_ASC_transcriptome-Unnamed_12
Genes (5): F2RL2 FGF5 GALNT5 RAB3B SLC9A7

Column: 13287_2019_1370_MOESM12_ESM.xlsx-P2-Unnamed_1; 13287_2019_1370_MOESM13_ESM.xlsx-FBS_ASCs-Unnamed_5
Genes (193): MMP1 MYO1F GATM SCIMP ZNF267 CRISPLD2 HTR2B CEP95 TGFB3 PALMD DSC2 IFI44L ESAM PPIF PLCB1 PELI1 COL5A3 CD40 NRROS LGR4 ROBO4 NETO2 SYK FAM241A PREX1 VEGFA FHL3 LAMB1 CH25H CD82 G0S2 HLA-B ADAM19 COL6A3 LSP1 PLXDC1 GAREM1 SERPINF1 MCTP1 ZNF644 KIF13B TSPAN2 SLC1A3 TES SPOCD1 TMEM87B SOBP ALPL EPSTI1 GAS7 GBP1 HMCN1 GALNT15 MILR1 SIGLEC9 PRICKLE2 SMIM3 LAMA4 ZNF93 KCNE4 LIF DOCK2 CXCL5 B3GNT2 CTHRC1 TNC CLIC2 RASGRF2 RUNX2 FZD3 ENC1 ARRB2 OAS2 SNX10 RGS1 ZNF208 DCHS1 KLF10 FERMT3 MBOAT1 RNF152 SLC37A2 ARHGAP42 SRPX2 HEPH NPAS2 THEMIS2 RNF144A GPC6 GPR65 DNM1 LIPG AVPR1A ARG2 XAF1 PLAU HLA-DMA MYH15 BEND5 PIM1 ADAMTS4 GIMAP4 TIPE1 DLL4 AGTPBP1 OTULINL RNF122 SNAI1 CCL11 TLR1 DCSTAMP SLC22A3 MAFB IL3RA ALOX5 SLC18B1 SYTL2 ACTA2 PITPNC1 SGPL1 CHST1 TLR3 CPVL HMOX1 PRDM1 ARHGAP25 CYYR1 HAS2 HSD17B14 SYNPO MXRA5 TGFB1 MME SLAMF7 IFI44 BIN2 WAS ITGA5 GPR4 BAZ1A RASSF2 MPP1 C3AR1 SOX4 RFLNB CCL5 PTPRN HBEGF RAB42 PTPN6 KIF26B GRK3 TSPAN15 DMXL2 PRICKLE1 HEY2 GPRIN3 FRRS1 TEAD2 DDIT4 CTSG SCD PARP8 LBR JAK2 FMNL3 C1orf54 CCL4 IVNS1ABP COL3A1 PDK3 ADAMTS9 ENO2 CYP2S1 WSB1 PRKX EDNRA PLEKHH2 OMD PLAUR PTGER4 SNAI2 INTS6L GXYLT2 ETS1 TDO2 DOCK4 JAKMIP2 CD200R1 CLEC5A FIBIN PTGS2 COLEC12

Column: 13287_2019_1370_MOESM12_ESM.xlsx-P2-Unnamed_2; 13287_2019_1370_MOESM13_ESM.xlsx-pHPL_ASCs-Unnamed_5
Genes (466): PTX3 APBB1IP DEPP1 COL4A2 PDGFRA SOS1 ZFP36 EBF1 ICAM2 MAN1C1 ICAM1 INSR SCARA5 TMEM35B PRXL2C TNXB GPRC5B PTGER3 MEDAG PTGIS SNX18 SERPINB2 FAM20A XPNPEP2 CPXM1 IRF1 ANGPTL4 NPC2 JAG1 CXCL14 ADGRF5 EMILIN2 ASPA ABCA6 GCH1 MTSS2 PODN CYP1B1 SYNPO2 CCL3L3 RETREG1 ACP5 FAM43A HSD11B1 ARNT2 SLC27A2 GPR137B SLC43A2 MT1F CCDC146 LGALS9B C7 CBLB FBP1 P2RX7 TPCN1 ADGRD1 PCDHB6 CFLAR SERPINB3 C1QTNF1 IFNGR1 MAP3K8 ARSA DAPK2 CCDC69 TC2N IFI30 PCSK5 IFITM1 CAMK1D PPL C1S MYLIP CD200 MYH11 SLITRK2 CES1 GAA IL6ST RARRES2 CMKLR1 FUCA1 GALNT13 CPZ SOCS3 FCGRT LXN INA SORT1 ABCC3 COL4A1 MFGE8 CPXM2 SLCO2B1 OSR2 LMOD1 ACVR2A ADARB1 IL1R1 LBP OSR1 CFAP69 PDE10A TNFSF13 EFNA5 CABLES1 ABCA9 SRPX VNN1 AMOT ABLIM1 BIRC3 TNMD CFD CILP SNED1 CSF1 FGF7 TLR4 CYGB SOD2 AUH CTSL ABCA10 PTH1R LRRK2 COL21A1 AOAH PLA2G5 LILRB5 CALCOCO1 SCG5 ELAPOR2 CXCL9 PDGFD RAB29 GHR FAM20C DAPK1 JHY TESK2 ITIH5 CYBRD1 RASA4 PON3 PDGFRL KCNA1 LVRN TNFAIP2 CFB LRP10 ARHGEF28 GPX3 SERPINB9 CACNB4 CFH MEST PLXNA4 PLAAT5 KCND3 ANG PTPRG C1orf198 CCN5 GBP2 DLX3 ATP9A SMOC2 ACKR1 OLFML2A RDH10 PROS1 SYNE3 TM6SF1 ELN PCSK1 ACSS3 AOX1 MTARC2 SOD3 TNFAIP3 SLC43A3 RXFP1 CEBPA BMP2 AADAC PLA2G2A GAB2 CHRDL1 PCED1A DRAM1 TM4SF19 ACE RRAGD FRY USP53 IFI6 MARK1 HNMT SRGN PFKFB3 SLC16A4 DCLK1 CTSD TMEM140 IL6 RSPO3 RHOD CYB5A PLEKHO2 GLDN NFKBIZ HSD17B11 EPHX1 VCAN FAM174B MAF IER2 NEDD4L PDPN EGFL6 ADAMTS5 OMG NTRK2 PCDHB3 IGFBP4 PRG4 SERPING1 SHC2 GRN ADCYAP1R1 EDIL3 C1R RIPOR2 TNFRSF11B GATA6 PTGFR ACKR4 SERPINE2 HLA-DRB1 OAS1 CPQ PCDHB14 THBD SELENOP TCF7L1 SLC39A8 ADAMTS1 CNTN1 HLA-E PRRX2 APOE SYNE2 ECM2 MX2 IL33 PCDH18 LILRB3 FMO4 PLSCR4 IL15RA PLA2R1 OTUD1 FAXDC2 ADAMTS7 DPYD JUP HLA-DQA2 SNX9 ITGA8 C2 SLC43A1 HUNK CLU FST CSGALNACT1 DAB1 ANTXR2 MAOB CARD6 SFRP2 TSPAN9 TMT1A MAOA LRRN4CL PCDHB16 PMP22 KCND2 PLAAT4 PGM5 CNTFR SFRP4 PALM PRNP TPSB2 STC1 VANGL2 IGSF10 SLC46A3 RARRES1 TNFAIP6 ZDHHC15 CD36 NATD1 EDNRB SLCO3A1 PRKG2 STING1 PLIN2 DIRAS3 LIFR ABI3BP LDLR JUN F13A1 FGL2 P2RX4 TFPI CHI3L1 STOM ITGA7 CYP19A1 SLIT3 RAB39A FZD4 PIK3CG FMO2 UCP2 RIPOR3 CAPN6 TGFBR3 ADCY3 IGFBP7 GEM GPC4 SYNGR2 TM6SF2 YME1L1 BST1 ZNF280D PRUNE2 MARCHF3 MGP DKK2 SVIL SVEP1 MMP19 ABCA8 GLIS3 CDO1 REV3L PDK4 CEMIP TPRG1 GDF15 IFIT3 CELF2 BTK RIPK3 FMN1 MELTF PSAP NFIL3 C3 SLC40A1 SMPDL3A KIT ARID5A STEAP4 ISM1 CTSO COL15A1 TMEM86A SLC27A3 BMPER TRANK1 FOLR2 ARHGAP26 CPA4 PRSS23 AQP1 JAM2 SUSD2 ANKRD29 OSMR CHL1 ADRA2A GCNT4 ITGB8 PLD3 ZCCHC24 ATP8B4 CD68 CLEC2B BMP4 RCAN1 CTSF BTG2 ACVRL1 LY75 MT1G SNX29 CRYAB F11R CREBRF SIPA1L2 EVI2B KRTAP5-4 NINJ1 TGM2 PLPP1 ADH1B FNDC1 LGALS9 FGF10 ROR1 RUBCNL A2M LAMB2 EPAS1 N4BP2L1 IGFBP6 IL18 TBC1D8 FCMR NAIP ZNF704 IL6R CPE ZNF727 GALNT12 NSUN6 FXYD1 SPRY1 ALDH1A1 FBLN1 SLC19A3 PDE5A EFEMP1 SLC7A8 PRELP VSTM4 MYCBP2 CXCL12 HLA-DQA1 BST2 KLF11 ARHGAP6 MAN2B1 C1RL EVA1C NPR3 CXCL8 EEPD1 ZNF385A ITGA6 FRAS1 LITAF METTL24 FMOD NTN4 PTGES OLFML1 DHRS3 ACSL5

Column: 13287_2019_1370_MOESM12_ESM.xlsx-P2-Unnamed_4; 13287_2019_1370_MOESM13_ESM.xlsx-FBS_ASCs-Unnamed_11
Genes (179): OXTR KRTAP1-5 GREM2 SEMA5A SERPINB2 ADIRF RGS7BP FBN2 KCTD16 ATP8B1 KIRREL3 PDE1C IFIT2 FRY NCKAP5 RHOJ NRK PAPSS2 PI16 AVPI1 TNFRSF11B ABCA2 UCHL1 PVR KRT14 TRPC4 LHX8 TINAGL1 FAABTP CAVIN2 TEK GREM1 SCN9A NALF1 AHNAK2 PPL ARHGAP29 VEPH1 SLC1A1 FAM20B ADAMTSL5 ARSK PKD2 MKX DAGLB ADAMTS1 STARD5 BMP4 C11orf87 LRRC2 MYOZ2 KCNK6 SAMD12 HSPB7 THSD4 IGFBP5 TWIST2 SERPINE2 ITGBL1 IGFBP6 USP53 GABRA5 HAPLN1 CCND1 CLIC3 FGF9 KAZALD1 MEDAG RCAN2 SYT15 MAP6 NLGN1 MANSC1 STS SMURF2 SVEP1 KIAA1549L SYPL2 GRAMD2B AFAP1 TMEM178B SLC25A4 ITGA4 CLU CNKSR3 IL6 RDH10 TBC1D2 UPK1A ANO4 ALCAM TENM2 KRT83 LYPD6 C1orf53 RIMS1 ADAMTSL1 FMN2 FSTL3 NALCN CRLF1 FNIP2 OSBPL8 FAM180A PRSS12 DSEL PRR15 OPCML SBSPON ANKRD1 TNXB HCN1 NEK7 MYH1 HSPB6 LRRN4CL ROR1 VSIR BCHE CITED2 ADGRD1 NPR3 TIAM2 SEMA3C DEPTOR ATP10D RIPOR2 SLIT3 ANKRD37 MYH2 PKP2 NIPAL3 NOG SPR SULF1 IDUA GAS6 PTGIS WNT2 CRYAB CDH6 ALDH7A1 COX7A1 COMP HEBP1 LYPD6B WEE1 IL1RAPL2 LURAP1L POLH SPTAN1 C1orf198 VASN CD59 TMEM171 FADS3 GLRX KRT18 LOXL4 CDH1 ITGA3 NLRP10 ITPK1 GPC1 NTRK3 NR3C2 B3GALT2 BAMBI GPRC5A ASAP2 NIPSNAP3A LIMCH1 NDFIP2 SSTR1 PDE1A BST1 KLF2 TMEM130 METTL24

Column: 13287_2019_1370_MOESM12_ESM.xlsx-P2-Unnamed_5; 13287_2019_1370_MOESM13_ESM.xlsx-pHPL_ASCs-Unnamed_11
Genes (553): CENPK CENPO RPL22L1 MSTO1 OSBPL6 DCBLD2 NDNF GAS2L3 AADAT CAD CENPP EEIG1 TIMELESS MAP1B ALYREF MCM2 HMGA2 DDIAS RRM1 ASF1A IPO11 SMC2 RRM2 SLC35F2 SANBR CLDN11 GTF3A PTPN14 ALKBH8 NFXL1 CDC45 H2BC15 H2BC3 FIRRM FTSJ1 NCBP1 TAF1D KNTC1 MMP16 MSH5 CDCA7L RAD54B HNRNPM E2F7 NUP155 PRC1 DSCC1 GMNN GINS2 CDC7 MCM7 TCF19 RPP40 SGCD LIG1 GLIPR2 BMPR1B BRIP1 TRIP13 KNSTRN SDHAF3 RAD51 CDH2 MPHOSPH9 FANCB POGLUT2 TPX2 MRPL39 MTCH2 GNPNAT1 TACC3 CLOCK HNRNPA2B1 CDCA2 KIF14 GPR180 CDCA7 KIF15 APOLD1 HOMER1 INTS7 USP1 FHOD3 CCNB1 JPT1 BMAL2 LMNB1 FUS WDR76 CH25H MELK CDC6 CLSPN ELP1 TOMM34 ZNF215 EPG5 KLHL4 SIX4 GGH RUMY4 RADX UCHL3 ZFP69B HMMR SV2A DSG2 KIAA0586 WNK4 G2E3 GLYATL2 CENPE LRRC15 SKP2 SDF2L1 EXOSC8 PSMC3IP DOCK10 PRKAA2 R3HDM1 NES DEPDC1B PAMR1 CKAP2L PSMG1 CTHRC1 P4HA3 NDC80 ZNG1A TMPO CCDC34 RANGAP1 GTF3C6 H2AC14 COQ3 NUSAP1 CRYZ TSPAN13 TENM3 SDC1 SSX2IP TGFBI H4C13 LOXL3 TNFRSF9 CIT MMP1 CHAF1A RCC1 CENPL H2BC14 CDCA8 PDIA4 MCTS2 TNIP3 BUB1B FARSB INCENP TIPIN DSN1 PFN2 MMS22L NSD2 F2RL1 HERC3 TOP2A ULBP3 CCNA2 ABHD10 MCM3 GOPC ATP1B1 H2AC4 SGO1 MPHOSPH6 ERCC6L TK1 KIF18A GPAM APCDD1L GNG11 H3C7 DZIP3 CKS2 MIS18BP1 AIFM1 POPDC3 TRIM6 BORA TPM1 UCK2 PSMD14 PCLAF PARP1 STC2 FANCI DDX39A FERMT1 INHBA UBA6 MYBL2 NEK2 EPRS1 ASF1B CDK1 SLF1 C18orf54 RUVBL2 DCUN1D5 CTPS1 ZNF608 DTYMK MT1A SLC8A1 DEPDC1 MCM8 NCR3LG1 SKIL PCNA HMGB1 LMNB2 ELOVL4 SLIT2 PLOD2 CEP97 ILF3 NUDT15 CHEK1 F3 RANBP6 NUP205 COL10A1 ARHGAP11A RECQL RFC5 MGME1 NT5DC2 SACS MIPEP TYMS PBK TANC2 IQGAP3 NUP93 BOLA3 CENPW DDAH1 KIF4A STMN1 GINS1 DNMT1 LGR4 NLN EIF5AL1 CDC20 COX7B PGM3 EME1 CEP55 HSPA14 RASGRP1 PMAIP1 RAP1GDS1 PRIM1 GPSM2 NDUFB6 SACK1D SHCBP1 RCAN3 CHAC2 H2AC21 ANP32E TTF2 DCLRE1A STRAP HACD2 CTH PCMT1 CCNB2 HAS2 CMC2 ZWILCH TFPI2 DNA2 C6orf62 H3C15 CNTNAP1 PRDM1 SMC4 SEC61G EXO1 SRSF1 PFKP ZWINT FIGNL1 HJURP RPS2 SLC6A15 RBL1 CENPU FOXD1 DACT1 CEP128 TSEN15 UBE2T SRBD1 PARP2 ORC6 PALLD MCM6 CERS6 POLA1 CPAP UBASH3B KPNA2 TFB1M PPP2R3A CHAF1B NCAPD2 IBTK GINS4 STARD4 MATN3 TTK SPC24 CDA NCAPH CCN4 NCAPD3 DTL CRABP2 POLA2 MICAL2 LSM4 OXCT1 YEATS4 CENPF L2HGDH UHRF1 MCM5 PUS7L H2AC8 NETO1 SKA1 BAALC RSPRY1 NUF2 CDK15 SNRPD1 NCAPG PPAT SLC38A5 HSPH1 AURKA BLM BUB1 GEN1 PCDH9 DLGAP5 H2AZ1 OSGEPL1 FANCM H3C11 APOO KIF24 RNASEH2A H2AC7 TES TICRR SMYD3 CAMK4 RUMY3 CCNF GEMIN2 KNL1 MMP3 WDHD1 MRPL35 EZR KIF22 MLLT11 KIF11 PDGFC SNX7 FANCD2 SKA3 RTN4IP1 XTBD1 EHD3 TRAP1 H1-5 ECT2 CFL2 NASP PAICS HMGB3 VRK1 DCBLD1 HS3ST3A1 SLC25A10 SPDL1 CYCS BNC1 PSMA3 CIP2A SELENOI CDC25C INPP4B H2AC17 TIMM21 TSLIG3A PSME4 MBOAT2 AURKB NDC1 MKI67 HOXB2 SMC1A TENM4 RFC3 H2AC13 H3C2 CENPM EVA1A NCAM2 CENPV RFC4 GNB4 CEP78 PRIM2 BIRC5 PRR11 PDSS2 SGO2 HASPIN KIF20A DARS2 FANCA FEN1 TOPBP1 HPRT1 LRRC59 GTSE1 SKA2 H3C8 P3H2 MAD2L1 LRRC40 KIF23 PLK1 PPP1R3C KIF20B NAP1L3 ENPP1 PSMD2 CENPA NET1 BRCA2 H3-7 C1QBP NUCKS1 SEC16B CSE1L PLCB4 PSMD11 TUBB4B SASS6 DONSON SLC18B1 SEC11C PSPH NETO2 TIMM50 SPC25 ATAD2 EZH2 KDELR3 BEND6 C5orf34 XPO4 MNAT1 MCM10 INTS13 PEG10 CENPI NEIL3 PLEK2 CENPN HIC1 INSIG1 ARHGAP11B DHX9 STIL NCAPG2 POLR3G SLC38A4 CKAP2 ORC3 SSR3 UBL3 H1-1 UBR7 SYNCRIP MCM4 SPIN4 FKBP14 MIS18A SFXN2 XRCC2 CENPH TRAPPC3L POLQ SPAG5 CSTF3 FGF2 KIFC1 RAD51AP1 ACAT2 GXYLT2 RAB39B PRPS1 FOXM1 LRRC17 OIP5 HELLS KIF2C ESCO2 GLMN POLE2 PARPBP MTHFD1 PPIP5K1 FZD2 GDF5 GLI1 ATP10A DCPS F2R NUP107 ATIC PLK4 UBE2C RPA3 MTBP WNT5A USP13 NUP188 INSYN2B H2AC15 MET LPXN ESPL1 CPED1

Column: 13287_2019_1370_MOESM12_ESM.xlsx-P2-Unnamed_10; 13287_2019_1370_MOESM14_ESM.xlsx-A_stable_ASC_transcriptome-Unnamed_6
Genes (192): MYCT1 CD14 HLA-DPA1 RNASE6 ANGPTL2 VCAM1 LYVE1 TTYH2 VSIG4 IGF1 MMD ITGAX FYB1 TMEM176A IQGAP2 LYZ IGSF6 SPON1 GUCY1B1 MS4A7 ANGPT2 HPGDS PLTP AIF1 SULF2 FABP4 ENTPD1 CD93 GMFG MS4A4A MERTK FCER1G MPEG1 CD53 GPC3 CLIC6 ECSCR FMO1 SLAMF8 PLA2G7 PLEK ALOX5AP CCL2 MMP9 CTSS RAMP2 KCNJ15 CD37 CSF2RA DIPK2B CD84 CPM OLFML2B FILIP1 NPL HEYL CDH5 TMEM150C GPR34 CCL8 CD163 EPB41L4A SEMA6B HLA-DPB1 EMCN APOD PLN GPR183 TREM2 CSF1R PCDHB15 TMEM176B CLEC7A ATP6V0D2 CCDC102B S100A9 ADAP2 NID2 NOTCH3 KDR C1QC EPHB2 PILRA SCG2 C1QB HLA-DRA PAG1 PTPRE CCR1 TYROBP C5AR1 ELMO1 IL33R CD74 PDE3A CADM3 PECAM1 STEAP2 ST8SIA4 GBP4 TM4SF18 RASGRP3 APLN MSR1 MS4A6A GGT5 PPBP CYBB LCP1 CD86 NCF2 GSTM5 TSPAN18 SLC16A10 LGI2 BCL6B TNFRSF1B CYP27A1 NCF4 LYN LY86 ABCA1 CD28 ENPEP CD209 PLEKHG1 OLFM2 PDE1B BCL2 CD163L1 LILRA6 PCDHB4 CYRIA SPP1 APCDD1 PDE4DIP KYNU AQP9 SUCNR1 C1orf162 FLT1 AOC3 GPNMB OGN IL10RA CXCR4 PLVAP TREM1 HCK DUSP6 C1QA COL14A1 MRC1 CXCL16 MDK CD180 CPA3 FGD5 SPARCL1 FPR3 CD34 ITGAM NCKAP1L PLXNC1 IL18R1 SAMHD1 MGAT4A LAPTM5 STAB1 CCL13 PIK3AP1 GUCY1A1 IL2RG CD4 APOC1 CYP7B1 HLA-DRB4 MAP3K5 LRRC25 HAVCR2 REPS2 PTPRC VWF RNASE1 LCP2 SLC11A1 PREX2 TNFSF10 PLBD1 RASD1 HLA-DRB3 AGTR1

Column: 13287_2019_1370_MOESM12_ESM.xlsx-P2-Unnamed_11; 13287_2019_1370_MOESM14_ESM.xlsx-A_stable_ASC_transcriptome-Unnamed_13
Genes (31): HACD1 GALNT5 ASPM MYBL1 MID1 TANGO6 NRG1 GLRB STEAP3 FRMPD4 GFRA1 RAB3B CDH13 SLC9A7 ADGRG6 SLC4A4 KCNK2 SEMA7A DIAPH3 DKK1 SCARA3 DOCK5 PRKCA ANLN FGF5 SCN8A TOX DSP F2RL2 SEMA3D OSBPL3

Column: 13287_2019_1370_MOESM12_ESM.xlsx-P3-Unnamed_1; 13287_2019_1370_MOESM13_ESM.xlsx-FBS_ASCs-Unnamed_6
Genes (221): TMEM119 BLNK SYTL2 FERMT3 EFCAB13 PIK3CG CD200R1 AGTR1 GPC6 GABBR1 ADAMTS9 SIGLEC7 SPMIP4 COL5A3 SPAG4 SCIMP PMEPA1 PDLIM3 MYC FRRS1 HES1 DCSTAMP PTPRN KMO HAVCR2 GPR65 RUNX2 ARHGAP25 PELI1 PCDH1 IL10RA HEY2 HMOX1 EIF4EBP1 TSPAN2 MMP3 PLP2 C3AR1 ENO2 SLC29A1 RNF152 DYSF XAF1 KIF26B JAKMIP2 PARP8 NPY1R THEMIS2 RASGEF1B PTGDR IL2RA CCL11 C3orf70 CPVL ITGA5 MAFB EFNB1 MRTFB FOXP2 NFATC2 XAGE3 MMP12 RASGRP3 DOCK2 INAFM1 TGFB3 TM6SF1 RAB42 WSB1 KCNT2 TIPE1 LIF MPP1 ESAM HLA-DMA CCL4 ADAMTS4 PLAU LIPG COL3A1 LPP MMP1 EPHB2 TES MYH15 S1PR1 KCNE4 IVNS1ABP CD40 TNFRSF9 C5orf46 SHTN1 S100A9 LBR LZTS1 FIBIN BEND5 RFLNB NR4A2 PHC1 COL6A3 GPR4 MDK KLF10 SLC18B1 SLC24A3 UCP2 CLEC5A IL3RA COL18A1 BMP1 RNF122 GPRIN3 FPR1 TMEM51 ROBO4 IL2RG ALOX5 PLAUR HNMT GALNT15 MECOM RGS1 GIMAP4 HLA-B HMCN1 PTGER4 OTULINL TDO2 SPOCD1 ARG2 ZNF93 CD300LF SOX4 SIGLEC14 SAT1 TGFB1 CHST1 CREB3L1 HS3ST2 PDK3 ACTA2 HBEGF SNAI1 SIGLEC9 NPAS2 AOC3 PRKAB2 ST14 PIM1 MMP9 TEAD2 MS4A4A CD83 DPYSL4 CLEC1A CPNE2 SRPX2 SIGLEC1 VASP ITGB2 LGMN PREX1 GAREM1 PALMD GATM BHLHE40 SLAMF8 VEGFA PDK1 PTPN6 CRISPLD2 ALPL FZD3 SULF2 ETS1 HSD17B14 SDS INHBE RNASE2 MCTP1 KLF8 KCNMB1 DOCK4 ADAMDEC1 CXCL5 FMNL3 ALOX5AP SEMA6B TTYH3 ADAM19 RASGRF2 MBOAT1 NRROS ITPR1 HTR2B SMOX PTPRE ATXN1 SIRPB1 SCD HEPH TSPAN18 DCHS1 CXCL3 TNC MYADM CTHRC1 IRF2BP2 FHL3 EGR2 CCL5 CTSG WAS RNF144A NR1D1 MSC CALCRL GRK3 SLC22A3 EDNRA

Column: 13287_2019_1370_MOESM12_ESM.xlsx-P3-Unnamed_2; 13287_2019_1370_MOESM13_ESM.xlsx-pHPL_ASCs-Unnamed_6
Genes (454): CES1 PGM5 MT1G TESK2 MAP3K8 OSMR AUH HUNK FMO4 ELAPOR2 TMEM45A MEF2C CPD EMILIN2 REPS2 IL15RA CXCL12 OSR1 KCND3 COL21A1 HLA-E TPCN1 F11R SOS1 ATP9A EPAS1 PTPRG ABCC3 ATP2B4 MEDAG GM2A FBLN1 KDSR SYNPO2 SUSD2 NTN4 PCOLCE2 SELENOP SOD2 FAM20C PAM HLA-DQA2 SNX18 CSGALNACT1 CDON ARHGAP20 TNMD FAM20A MARCHF3 OMG SERPINB3 RIPOR2 SNED1 CREG1 CCL13 SRPX CYP19A1 NR4A3 C1RL PLD1 SLC9A9 CD209 PRG4 YME1L1 IFNGR1 ARHGAP6 LITAF VCAM1 NAIP PLAAT4 NFKBIA XPNPEP2 ABCA9 RAI2 GPRC5B ACKR4 IL6ST SERPING1 CEBPA KCNA6 COL4A2 ADAMTS5 PFKFB3 FAXDC2 REV3L ADGRD1 PRRX2 NRN1 GLDN MED13L SVEP1 ACSL1 IRF2 RASD1 ANTXR2 EEPD1 CRYAB TPRG1 FZD1 BMPER ADM IFIT3 SLCO3A1 GIMAP7 WNT2 TC2N CEMIP ISM1 LRRK2 TMT1A MANSC1 ABCC2 CHI3L1 CACNB4 OSR2 HS2ST1 DAPK1 HLA-DQA1 PDK4 RIPOR3 SSH3 CLU MTSS2 HLA-DRB1 ENPP4 MGP CTSL IGFBP6 KCNA1 SLC27A2 PLPPR4 NMI ZNF423 CDC50B ADAMTS15 LY75 TLR1 PDCD4 BMP4 FXYD1 GPC4 SLC19A3 ARNT2 IL13RA1 ENPP2 CCDC69 LGALS9 TGFBR3 JUN PKIG PRG2 SEMA4A IL10RB IGF2R NFIL3 ICAM1 OAS2 BTG2 MYCT1 C1R RUBCNL C1QTNF1 ADGRF5 TNXB PON3 ABCA10 VSTM4 SLC39A8 SLC27A3 NEDD4L CAMK1D CELF2 SIPA1L2 LBP BST2 PCED1A PLK2 PRXL2C FMO2 TSPAN11 SMPDL3A GHR ABI3BP OTUD1 AOX1 CFD IL1R1 GALNT16 SLC43A2 CLMN SVIL LVRN C1orf21 SPRY2 TNFAIP2 ANKRD29 PTGES CFAP69 FMO1 PRELP TAPBPL SPRY1 CYB5A TPSB2 SFRP4 EPHX1 FGF10 STOM CA11 KIT GAB2 KCNQ3 MX2 C2 PTGFR SYNGR2 P2RX7 CPXM1 CAPN3 HSD17B11 LIFR EPB41L4A PDGFD GATA6 EGFL6 KCNJ15 SOCS3 ZFP36L2 IGSF10 ACSL5 BTK CAPN6 IGF1 LGALSL FGD4 USP53 JHY ENG MBNL3 MYLIP TMTC1 LMO3 SAMHD1 MITF APBB1IP IFITM1 BCL3 TNFAIP3 PDE1B TRAF3IP2 ST6GALNAC2 GPX3 ADAMTS1 IL34 ABCA6 ZNF704 LPCAT3 IFI30 PLSCR4 NPC1 B3GNT2 HPSE LRRC32 ITGA7 FCMR TMEM35B PTGER3 IL33 CD36 PTGIS CLEC2B CFB A2M SMPD1 PCDH18 TMEM86A IL18 KCND2 GDF15 ADCYAP1R1 PM20D2 NTRK2 FRAS1 SLC40A1 CSF1 DUSP1 TM4SF19 ZDHHC15 AADAC TRANK1 ABLIM1 ARID5A CLCA2 RETREG1 FST PDE10A PCDHB14 TBC1D8 SNX9 ABCA1 PLA2G5 MELTF CMKLR1 FAM174B FGL2 ANG IL6 THBD GLIS3 MT1F RARRES1 MAN1C1 DRAM1 INSR ADAMTS7 PPL LACC1 CPZ STING1 SYNE2 CXCL8 ITIH5 TCF7L1 CNTN1 PRUNE2 TMEM37 PTX3 CD200 GAS1 PPARG PCSK1 GALNT12 SDK1 CRAT KLF9 EDNRB ICAM2 ZFP36 PDGFRA NPC2 NSUN6 IFIT2 EVA1C HPD JAG1 CD34 ACE OAS1 DCLK1 TLR3 NPR3 VIT EVI2A C3 TNFSF13 RSPO3 PDE4DIP GAB1 STEAP4 STS PMP22 MT1M MAP3K5 IGFBP4 MAOA TFPI PDGFRL SYNE3 AMOT PCDHB16 CFH IFI6 NAMPT PLPP3 CARD6 ANGPTL2 PRNP DTNA MEST FZD4 INPP5D MME MAOB SCG5 CHRDL1 IFIH1 ITGA8 ASPA ZNF727 PLPP1 EFNA5 SNX29 SOD3 ZCCHC2 FGF7 PLA2G2A RXFP1 NID1 STON2 TNFRSF11B MAF KREMEN1 ITGB8 F13A1 LILRB3 IL13RA2 PLXNA4 PCDHB3 CBLB FILIP1 CD68 ZCCHC24 GPNMB GCH1 IL10 CXCL9 SLC12A7 EBF1 FCGR2A SRGN CPA4 SORT1 SHC2 ATP8B4 ABCA8 CABLES1 DAB1 HSD11B1 SMN1 ELN PALM PCDHB6 DHRS7B PLIN2 EVI2B SMOC2 PCSK5 GEM ADCY3 SECTM1 PER1 CCND2 LRRN4CL TMEM140 CCN5 DEPP1 TM4SF1 ALDH1A1 MMP19 ARHGAP17 SERPINB9 FNDC1 MYCBP2 ADH1B

Column: 13287_2019_1370_MOESM12_ESM.xlsx-P3-Unnamed_4; 13287_2019_1370_MOESM13_ESM.xlsx-FBS_ASCs-Unnamed_12
Genes (197): CLDN11 SECTM1 HACD1 BAMBI LSAMP WNT2 PAPSS2 IGFBP5 POLR2L KRTAP1-5 BMPER RRAS2 EHBP1 PI16 DPP4 DOK5 ADAM33 IL1RAPL2 DST HAPLN1 ASAP2 SYPL2 HEBP1 GSDME PPL MOXD1 THSD4 SEMA5A ADD3 SSTR1 ZNF404 ADAMTS1 BDNF DDAH2 RIMS1 NPR3 VEPH1 PRSS12 CDH6 FBN2 DNMBP MYOZ2 PDE1A PDE1C SPR ALDH7A1 NCKAP5 RGS7BP LRRN3 C1orf53 RHOJ PTGIS HCN1 AHNAK2 IFIT1 FOXL1 SVEP1 BMERB1 WEE1 CDH10 ARHGAP29 DEPTOR HSPB6 SAMD12 AFAP1 CAVIN2 KRT14 GIPC2 NR3C2 OXTR EBF2 ST3GAL5 DOCK5 SBSPON STXBP6 CPED1 NLGN1 PCYOX1 ATP8B1 MYBL1 RIPOR2 C11orf87 POLH ANKRD37 TMEM130 OSBPL3 PRR15 ADAMTS15 ZNF154 SCN9A ROR1 KRT18 BST1 MYH2 GALNT16 FAABTP EDN1 TMEM178B ABCA9 TTPA NIPAL3 TINAGL1 USP53 NRK TIAM2 CPA4 MANSC1 GRK5 BMP4 ATP10D SEMA3D NT5E PTPRQ KRTAP20-1 COX7A1 RAPH1 S100A4 IFIT3 PLA2G2A GAS6 CFAP107 LRRN4CL NDFIP2 NLRP10 MET PRELP SLIT3 ZNF883 ARSK GREM1 TWIST2 TNXB ITGB8 GRAMD2B SEMA3C SLC7A14 NALCN SLC14A1 COPZ2 FAM180A CLU ITGBL1 ADAMTS5 ADGRD1 FMN2 BCHE UXS1 GREM2 TNFRSF11B MKX ADM LIMCH1 RDH10 DAPK1 ANKRD1 FGF9 FAM20B ARHGAP20 CCND1 DOCK11 IGFBP6 GPRC5B IL1A ADAMTSL1 ITPR3 SERPINE2 RCAN2 ITGA4 LURAP1L ALCAM ADI1 PKP2 SMURF2 SERPINB2 SNX25 GLRX STS ETHE1 ANKRD30B ANO4 PKP4 DKK1 VIT SULF1 NTRK3 LOXL4 MEIS2 KCTD16 DSEL NALF1 MID1 SPOCK1 HOXA7 GPRC5A COMP SLC1A1 C17orf58

Column: 13287_2019_1370_MOESM12_ESM.xlsx-P3-Unnamed_5; 13287_2019_1370_MOESM13_ESM.xlsx-pHPL_ASCs-Unnamed_12
Genes (161): PLPP4 AVEN SIPA1L1 HS3ST3A1 PCDH9 PRKCA HOXB2 BMPR1B ATP10A TRAPPC3L WWC2 KCNMA1 MBOAT2 POPDC3 GLI1 TSEN15 SSX2IP F3 PHTF2 DDAH1 CAVIN4 LOXL3 PFDN2 COL8A1 GALNT10 INSYN2B PPP2R3A PALLD EZR IGF2BP1 BNC1 PMAIP1 GDF5 MED8 CMC2 MRPL24 OR10J5 NETO1 INTS7 CHN1 STARD4 DCBLD1 SLC38A1 PTPN14 MLLT11 KCNH1 PSPH SIX4 SCUBE3 PSMD2 PRPS1 FOXD1 SLC2A1 NET1 ALDH1B1 PDLIM7 CENPV DTD1 GNG11 FAM25A TRIM59 INPP4B BRIP1 GNB4 FZD2 RAP1GDS1 MRPL22 FHOD3 TENM2 SEMA7A ATP1B1 DCLK2 SMYD3 LGR4 STARD13 FTSJ1 CDK15 GPR180 MAP1B CDH2 HSPA13 ZFP69B DRP2 UBL3 OSBPL6 TENM4 ADAMTS6 EHD3 NAV3 RASGRP1 TNFRSF9 THAP3 CAP2 TMPO DACT1 NT5DC2 TGFBI APCDD1L CENPN CSRP2 UCK2 CRIM1 MMP16 P4HA3 ARMCX4 AADAT HOMER1 AK5 MATN3 PPME1 PPP1R3C CCZ1 F2R MICAL2 PLCB4 SEC61G SGCG CCN4 GPAM PDGFC NUAK1 SDC1 SKIL KDELR3 SERTAD4 TSLIG3A PPIAL4A PLEKHA2 C18orf54 CLTCL1 GDF6 LANCL2 CFL2 GLYATL2 GLIPR2 SPIN4 DIAPH3 FGF2 CTHRC1 RCAN3 WNK4 MAMLD1 DOCK10 NRG1 STC2 MN1 SGCD LOXL2 TRIM6 ZNF229 NTM PFKP ANKLE2 TPM1 MNAT1 COL10A1 DGKI PLOD2 INHBA RAB39B TENM3

Column: 13287_2019_1370_MOESM12_ESM.xlsx-P3-Unnamed_11; 13287_2019_1370_MOESM14_ESM.xlsx-A_stable_ASC_transcriptome-Unnamed_7
Genes (193): SLAMF7 CD163L1 MSR1 CLEC7A LYN SLC7A8 HPGDS TTYH2 SLC11A1 CCL2 FCER1G JUP HLA-DPB1 FYB1 MERTK C1QC APOC1 CD93 CSF2RA CPM SPARCL1 APOD CLIC2 SLC37A2 FMOD APOE SORBS1 PLA2G7 OLFM2 CD37 RNASE6 C1orf162 ADAP2 CYBB ACP5 MS4A6A PREX2 LAPTM5 KYNU LYZ MGAT4A LCP1 NCF2 GPR34 DIPK2B STAB1 PLVAP ATP6V0D2 PLXDC1 MPEG1 RNASE1 NID2 STEAP2 HLA-DPA1 ZNF385A SNX10 GGT5 SPON1 IL33R BMP2 FUCA1 IGSF6 TNFAIP6 CD163 CD4 FPR3 MS4A7 BCL6B CYP27A1 PTH1R LILRA6 DLL4 GPR183 COL4A1 PECAM1 CCR1 ARHGAP42 ARRB2 BCL2 COL15A1 RAMP2 SLCO2B1 LCP2 ELMO1 FOSB LAMA4 LILRB5 AIF1 CLIC6 SLC16A10 CTSS PLEKHG1 SPP1 EPSTI1 PLXNC1 ITGAM SYK FOLR2 NPL CPA3 PIK3AP1 ST8SIA4 CHL1 MRC1 CD14 FABP4 IL18R1 ANGPT2 CCL8 NOTCH3 FLT1 PPBP C1QB OLFML2B EMCN CYP7B1 GUCY1A1 GMFG NCKAP1L TMEM176B SLAMF6 TMEM150C GPC3 KDR C1QA PDE3A NCF4 LRRC25 HLA-DRA CD86 APCDD1 CDH5 CADM3 CSF1R CXCL14 AQP9 CCDC102B TMEM176A LYVE1 VSIG4 AVPR1A CYGB CD84 PLEK APLN SCG2 TM4SF18 PLN HLA-DRB3 MMD CXCR4 ENPEP LY86 IQGAP2 PCDHB4 HCK CD53 HLA-DRB4 PTPRC PLTP CXCL16 PILRA LGI2 AOAH GUCY1B1 HEY1 PTGS2 CD28 PCDHB15 TSPAN15 GBP4 CD180 TNFRSF1B HEYL VWF MYH11 BIN2 PLBD1 DSC2 ECSCR TREM1 SUCNR1 TREM2 PAG1 LGALS9B CYRIA ITGAX TYROBP BCL2A1 CD74 C5AR1 FGD5 MARK1

Column: 13287_2019_1370_MOESM12_ESM.xlsx-P3-Unnamed_12; 13287_2019_1370_MOESM14_ESM.xlsx-A_stable_ASC_transcriptome-Unnamed_14
Genes (31): OPCML SLC38A4 SCN8A STARD5 EPG5 TOX CDH13 DSP GLRB PAMR1 RAB3B B3GALT2 CASS4 SKP2 GALNT5 SLC9A7 LRRC17 TANGO6 SLC4A4 KCNK2 GFRA1 ZNF671 UCHL1 TMEM171 F2RL2 NEK7 WNT5A FRMPD4 FGF5 ADGRG6 TEK

Column: 13287_2019_1370_MOESM12_ESM.xlsx-P4-Unnamed_1; 13287_2019_1370_MOESM13_ESM.xlsx-FBS_ASCs-Unnamed_7
Genes (277): TGFB1I1 BMP1 ZSWIM4 FPR1 ZNF22 HAS2 MRTFB PRICKLE2 NFATC2 COL18A1 ADAMTS2 MILR1 PRKAA2 SYK LBR THEMIS2 HEYL PLAU INAFM1 NOX4 IFI44 KLF8 SERPINF1 IFI44L IL3RA PCDH1 CD300LF ATXN1 MMP1 RNF144A CYP2S1 MBOAT1 CRISPLD2 TRAF5 PRXL2A MUC21 PDLIM1 DLL4 NRIP3 ADAMTS9 STEAP1 CHST1 RAPGEF5 RUNX2 HTR2B PTPRN DSC2 TGFB1 TIPE1 PITPNC1 NPAS2 GPR4 WAS GATM HLA-B MYH9 PDK3 PCDHB5 ROBO4 TNC TET1 GRK3 SRPX2 EDNRA SNAI1 CREB3L1 ARHGAP25 ITPR1 MAFB HIP1 TAB2 PLAUR ALDH1B1 CACNA1H MMP3 FZD3 RASGEF1B AGTR1 ADAMDEC1 LIF TEAD3 ENC1 TRIB2 ITGA5 CLEC5A RARRES2 FHL3 KMO RGS1 BEND5 RNF122 MLXIP ACTA2 TSPAN2 TES INHBE ALOX5 HEPH PRICKLE1 STK26 VASP SIGLEC1 PRKAR2B KIAA0040 OTULINL HSD17B14 ADAM19 SMAP2 GIMAP4 HEY2 HAVCR2 DOCK4 TGFB3 MPP1 VEGFA LAMA4 FOXP2 SIGLEC7 RNF152 ENO2 NETO2 FERMT3 PRKAB2 PALMD SLC29A1 GSAP TNFSF8 PTAFR CD83 LZTS1 MYH15 HSD11B2 EFCAB13 C5orf46 FIBIN RASL12 TEC SPMIP4 SGPL1 LTBP1 SLAMF8 COL6A3 BACH2 INPP5D ARG2 GNAO1 SLC1A3 PTPRE IL2RG TNS3 CTHRC1 ADCY1 SYTL2 MCTP1 SCD RAB42 CHSY3 PIM1 BGN FAM219A TSPAN18 CCL4 RNASE2 COL5A3 PDLIM7 SPOCD1 SLC22A3 DNM1 KLF10 CCL11 BRWD3 DCHS1 DCSTAMP DDIT4 HLA-DPB1 IL2RA GXYLT2 TDO2 COL5A1 LIPG C2CD4B NRROS TSPAN33 GAS7 NES PDK1 PARP8 IRF2BP2 SCMH1 PTK7 LPP JAM2 EFNB1 PDZRN3 PLEKHH2 PMEPA1 PELI1 TMEM119 BHLHE40 ZNF676 LGMN CPNE2 SIGLEC9 SULF2 SDS FHOD3 CCL5 KCNE4 HP S1PR1 PLEKHG2 PGF KCNMB1 CD40 PREX1 RASGRF2 MMP9 TSPAN13 RAB20 JAKMIP2 ARHGEF26 SERPINA1 CEP95 SPAG4 SHTN1 C3AR1 SLC18B1 ROBO1 EIF4EBP1 FRRS1 PLXDC2 SMIM3 PELI2 COL5A2 TEAD2 SUCNR1 WSB1 RASGRP3 HBEGF SMOX NT5DC2 COL3A1 TMEM51 NREP ZNF93 NPY1R FBLIM1 RASSF2 ETS1 CAMSAP1 CALCRL RFLNB GAREM1 ADAMTS4 SEZ6L2 HS3ST2 TMEM106A HMCN1 CORO2B HLA-C ESM1 KLF12 SOX4 GALNT15 CH25H SCIMP DPYSL4 XAF1 CXCL5 PANX1 C1orf54 CNN1 KIF26B IVNS1ABP SIGLEC14 ZNF836 ALPL

Column: 13287_2019_1370_MOESM12_ESM.xlsx-P4-Unnamed_2; 13287_2019_1370_MOESM13_ESM.xlsx-pHPL_ASCs-Unnamed_7
Genes (423): PTGIS SAMHD1 PPL PNPLA2 MTURN TMT1A COL21A1 MAN1C1 IFI6 C3 DEPP1 ISM1 SMOC2 SLC19A3 ITGA9 PDGFRA SEMA4A GLDN HTRA3 FAXDC2 HS2ST1 FCGR2A IL18 ADGRF5 ELN MYLIP LONRF3 CHI3L1 RIPOR3 CEMIP GALNT13 SDK1 FBLN2 SPATA25 ARHGAP28 SLC40A1 ARHGEF3 FRAS1 EPB41L4A FCMR PDCD4 PCBP3 PMP22 TNFRSF11B CYGB AUH DAPK2 CPA4 FXYD1 TC2N ITGB2 RIPK3 PLA2G2A MGST2 ACKR1 TPSB2 PKIG CYP1B1 CBLB PCDH18 GALNT12 BTG2 OMG PDGFD IFITM1 ATP8B4 CYTL1 ARHGAP6 PLAAT4 GDF15 IFIH1 F13A1 ASPA CSF1 GAS1 ARID5A CAPN3 ABCA10 SOCS3 TNXB STOM OSR1 ALDH1A1 SLC4A7 LVRN CDON SRPX A2M IFIT2 CFH NPR3 TMTC1 SLC2A5 MX2 ANKRD29 PRXL2C CDO1 GPC4 SYNE3 CPXM1 COL14A1 GCH1 MAF SLC30A1 PPARG AMOT FZD4 MARCHF3 JAG1 CLU SLC12A7 SMPDL3A TINAGL1 SCG5 FBLN1 TGFBR3 PLPPR4 LPCAT3 FST MAP3K5 SNTA1 NAIP EMILIN2 HLA-DQA1 PCED1A RXFP1 TCF7L1 PDE4DIP IGF2R GALNT16 EVI2B CTSF ARHGAP26 BMPER SYNPO2 PRUNE2 KCNJ15 ZNF320 C1R TSPAN11 CMA1 TGFBR2 PTGES EVI2A GPRC5B BST2 TNFRSF14 LRRN4CL PLAAT3 PDE10A SNX9 LIFR HUNK TBC1D8 NMI ABLIM1 CXCL14 EBF1 PCDHB14 ATP9A SIPA1L2 LBP GAA LY75 DAPK1 EPDR1 STON2 RFX2 LRRK2 ENPP2 ST6GALNAC2 CELF2 PAM C1orf21 LGALSL TNFSF13 MYCBP2 HSD17B11 SPRY1 PCDHB16 ECM2 CAPN6 ZFP36L2 ADM METTL24 ZCCHC24 TPCN1 CXCL8 YPEL2 NEDD4L THBD HLA-DRB1 FAM20C SLC27A2 SNED1 SFRP4 SLC43A2 SERPING1 NEO1 AQP1 C1orf115 SVEP1 MT1G MITF VCAM1 CRYAB LGALS9 ADAMTS1 EEPD1 PON3 SOD2 CCN5 SECTM1 JHY SLC27A3 IFNGR1 CRIP1 RNF13 SLC39A8 ANTXR2 ADH1B ELAPOR2 PTGER3 PDGFRL CCDC69 NTN4 ITGA8 PLPP3 AOX1 SELENOP SHC2 CD36 PGM5 PLIN2 C1QTNF1 ITGB8 BMP4 DTNA MAOB SOD3 PRG2 ANG IL13RA2 PCDHB3 ITGB3 IL15RA FGF7 NTRK2 MGP CEBPA SLC43A3 FMO2 FAM174B CXCL12 CCND2 MELTF MT1X KCND3 PLSCR4 PM20D2 ADCYAP1R1 USP53 ZNF423 RARRES1 RALGDS TRAF3IP2 GRN ABCA9 DLX3 MEST FNDC1 ABCC3 ATP2B4 PLPP1 ADGRL1 ENG PCSK5 LACC1 HPD TMEM45A CSGALNACT1 IL1R1 ACSL1 CFB DAB1 TRANK1 MYCT1 IRF2 KDSR TPRG1 CAMK1D VSTM4 PODN SOS1 ADCY3 CLEC2B SLCO3A1 STMN2 CD68 SNX18 NRN1 TCEA3 RETREG1 CYP19A1 CLYBL ITGA7 EPAS1 HLA-DQA2 KCNA1 CDC50B ZNF727 C2 RAB39A ABCA6 TM4SF1 EPHX1 EFEMP1 PALM SLIT3 P2RX7 ACKR4 PRKG2 ADGRD1 SVIL EFNA5 SRGN OSR2 BMP2 CHRDL1 CTSD STEAP4 CABLES1 EGFL6 CFAP69 SCARA5 RNF130 F11R PCOLCE2 EYA1 ACE PLD3 FAM20A SLC35F6 CPZ ARHGAP20 CTSL ABI3BP GHR TFPI DRAM1 ADAMTS5 MTSS2 STING1 KIT SERPINB9 ZNF280D PRRX2 IGSF10 DCLK1 EPHB6 TNFAIP2 FZD1 PLA2G5 RIPOR2 IL33 CCL13 CACNB4 CXCL9 CYB5A CES1 ZNF704 IFI30 ZCCHC2 ENPP4 RUBCNL PRELP CARD6 ABCC2 PCSK1 HSD11B1 ADAMTS7 TMEM140 MT1M OSMR CD34 APBB1IP IL6ST LDLR LILRB3 CREG1 GPX3 PDK4 RASD1 IGFBP4 C1S IFIT3 C1RL MAOA SYNGR2 ZDHHC15 SYNE2 PRG4 GAB2 PTPRG ICAM1 TMEM37 XPNPEP2 VIT FGL2 NPC2 ABCA8 TLR3 TLR8 OLFML1 TMEM35B PTX3 WNT2 PTGFR CFD SERPINB3 PLXNA4 REV3L IGFBP6
